Source: Rummagene, which extracts columns of genes from supplementary tables. Genes are given as human symbols even where the study used another organism, and not in the table's order.

Genes (10): ATP5PF F10 F11 F12 F2 F3 F5 F7 F8 F9
Column: CIN2019-6759106.nxml--Label
Caption: corresponding papers, statistical significance tests between algorithms are not carried out. Tables 14 and **15**  Comparisons of iEFO with DE variants on benchmark problems with D=30MeanF1F2F3F4F6F11F12F13

Genes (5): ATP5PF F11 F12 F2 F3
Column: CIN2019-6759106.nxml--Problem

Paper: PMC6556263
